Paper: PMC11903874
Gene lists read by software from the paper's tables and supplementary files (Rummagene). Names were converted to human gene symbols, whatever the organism studied; row order is not kept.

Column: 41419_2025_7472_MOESM1_ESM.xlsx-Downregulated_genes-Table_S1_Differentially_expressed_genes_between_the_two_groups_related_to_Figure_4A
Genes (1573): LY6G5B, CPNE5, SST, BUB1, NBEA, TMEM108, FBL, SLC18B1, GLB1L2, GDF9, MUC20, PCSK4, CHST7, NUP210, TSPAN19, PODXL, C12orf57, GALNT8, EFHD1, CCDC191, HMMR, NEK2, MCHR1, RFC5, LRTM2, KIF18B, AGAP2, MEGF11, POU3F3, POU3F4, ZSCAN16, SLC1A3, CSPG5, TOB1, FOXG1, ZNF680, PIERCE1, SNRPA, VSX1, SEMA5B, ALDH1L1, ASCL5, FAT4, DDR1, MAPK11, CDKN2C, OR10Q1, WSB1, AMER2, CKAP2L, CENPA, USP43, RALGPS1, HAUS1, VCAM1, HS6ST2, PTGS1, GADL1, PLXNA2, SOX15, CPNE6, CDHR1, DSCAML1, TEX101, RND1, KHDRBS2, PNMA5, KCNK2, PCLAF, PLCH1, PIK3C2B, PROM1, PHEX, HPCA, ZNF248, KRT75, ETNPPL, GABRA5, NHSL1, CDH12, C6orf118, CCDC150, SAP30, SPATA33, PPP1R1B, NXPH2, ANP32A, ARL9, DPY19L2, DENND1A, IDUA, THEMIS2, ADGRV1, DEPDC1B, CHRNB4, TENM4, CFAP276, KCNQ3, PRIM1, PSRC1, SOX1, CHRNA5, PLCL2, RASSF7, ZFHX2, SEMA4A, FILIP1, RAD51AP1, SRSF10, UBE2C, TRIM48, FAM131A, PALS2, TP53TG3C, HOPX, ANKRD45, TEDC1, PLAGL2, RSKR, AKR7A3, MAB21L1, UMAD1, PLEKHA7, SKP2, GAD2, CCDC144A, KCND2, CHAF1B, EVA1C, MCUB, ASPNAT, ERV3-1, NPFFR1, ZNF138, TIGD3, H2AZ1, ALMS1, CDCA8, OIP5, SPSB4, DLX1, SPNS3, ZNF443, HROB, DRD4, ARHGAP33, RFX2, KCNC2, DRC10, WNT7A, GAS1, CAVIN4, EIF4E1B, WNT7B, DEPDC1, FAM53B, BAIAP3, TMEM213, SLC25A41, SINHCAF, GRIN2D, RIIAD1, GNG13, MTFR2, GDPD2, LMTK3, GRIN2A, RBM20, CBX2, EPB41, ESPL1, ASRGL1, SOX4, SALL1, BIRC5, CDH24, AKAP3, ZNF730, ASCL1, PBK, NR2E1, HAUS5, AMBN, SLC9A4, NOG, STOX2, NPPA, FXYD2, DMRTC1B, KIF2C, KCNIP3, FANCD2, CDCA7, KIF11, ZNF121, DCT, TXNRD2, RHNO1, CYP2D6, FEN1, SLC4A8, RASD1, PIDD1, NR1I2, RHBDL3, SHANK2, ZNRF3, SIGLEC10, DMRT3, ACVR2B, CFAP92, BCL11A, TMEM196, NEUROD1, LRR1, NTRK3, SH2D5, UBXN11, THSD1, MARCHF1, LRRC45, OPTC, GJD2, RNF17, DPP6, IGFLR1, MUC4, IQCE, CLVS2, HPCAL4, CKB, MAGI2, ARC, ENTPD2, CCDC116, MYB, EHMT2, GLUL, ASPM, RHOXF1, MCM8, SALL2, GRIN2C, CELF4, PCDHGB1, POLD1, SPATA13, CCDC88C, LRRC3B, SLC32A1, GPR50, HES1, GPR63, NEDD4L, ANKRD13B, RPA3, KCNV1, USP49, BARHL2, RTP5, ADRA1A, SYT14, PBX4, WDR49, TMPRSS5, DCLK3, ODAPH, LRRC7, PLPPR4, SH2D4B, PTGER3, MYCN, CCNB1, USP2, SPA17, ADGRF3, HDAC9, HMGA1, ANKRD30B, CILP2, ANKRD18B, ZNF232, FOLH1, LMO3, ORC6, SKA2, KCNF1, NRGN, SPMIP2, ABRACL, NR4A3, REXO5, ITGB3BP, LY6G6C, C1QTNF12, CRHBP, LRRC75A, UNC5CL, TRABD2A, GLI3, SIAH3, WSCD1, IFT140, ULK4, NDST3, PLXNB1, ADGRB3, CRYBG2, OLIG2, H3C15, MAD2L1, CHTF18, MYBL2, FBXO5, POLQ, PKN3, CENPH, TCAP, OPCML, NAIP, TMEM158, GRIK4, TOX2, FAM110A, PTPRZ1, CFAP54, C1QL3, ACBD7, INKA2, CCNA2, RDH16, HELT, FOXP2, GPM6B, CAPS2, INHBB, CCNI2, SMC4, UCP2, INSYN2B, ENKUR, DGKG, HES5, KIF15, NCKAP5, AFDN, PPIE, SLC37A2, VXN, POU2F2, GBX1, PSIP1, NOTCH1, HNRNPD, CCDC57, SGO2, EXO1, MYO5C, AUTS2, YPEL1, NEUROD4, HMGB3, DNAAF3, VSNL1, COL4A6, TAFAZZIN, FOXM1, RADX, B3GAT2, PHKG1, ROBO2, CDHR2, MCM6, ZNF519, CHRDL1, DSCAM, CELF3, GABRG1, ARK2C, LRRC4, MCM3, GCNT2, NINL, SLC12A5, CADPS, GOLGA6L2, FNDC9, ZNF20, RBBP8, TRIM49B, SKIDA1, CELF6, MIS18BP1, UNCX, WRAP53, EFS, POTEJ, KIF18A, FAT3, KCNN1, AURKB, INSM2, SKA1, LIG1, NUAK2, ZNF219, COXFA4L2, RTN4R, TRIM45, RTKN2, KCNK1, HR, GSG1L, CHRM1, ACTN2, FUT9, PRR11, PIF1, NPAS2, UNC5D, PRR5-ARHGAP8, WDR62, TCP10L, FAM229A, MCM7, USP44, CCDC138, PCDHGA7, SCRIB, CABS1, GSX1, IER5, CENPS-CORT, YPEL4, MUTYH, FSTL4, ERBB4, ENKD1, CHAF1A, CPSF4, TLR1, LRRIQ1, CAMKV, ZNF100, HMSD, EPCIP, NUF2, FCHO1, SGO1, PHYHIP, CA12, PCP4L1, CELSR3, VSTM2A, ARL4D, DUOX1, WWC1, DHFR, LLGL1, ZNF534, STXBP6, SSRP1, MMEL1, FUZ, RUMY2, CBARP, PROCA1, PILRA, CCNE2, TSHR, GRIA2, ADGRB2, DRAXIN, RASGRP1, KCNA5, POLE2, SYNE2, FAM107A, CENPU, EAF2, SMIM3, FBF1, POU3F1, EME1, FRMPD2, PRTG, BTG3, NEXMIF, MID1, SDR16C5, RSPO1, CCDC13, FOXO6, CNKSR1, DENND11, GPR21, PABIR3, ABAT, GIGYF1, POTEE, PCNA, DTX1, RFX4, SAMD3, TOX, LRCH2, MXD3, BRCA2, SEMA6A, CENPI, PKMYT1, ATG16L2, CYRIA, ZBTB16, VIPR2, TBC1D1, ICAM5, OMG, DNA2, DYNLT2B, RIBC1, HCN4, PTPRT, MCM10, SOX11, LCN9, RNF182, ELP4, ZFPM2, C6orf141, KCNAB3, MCM2, GFY, CHST5, NRXN3, SCLY, RGMA, TFDP2, HAUS6, EZH2, GTSE1, DNAH6, HMGN3, LIMCH1, HFM1, PRR14, KIF19, NUP93, FEZF2, GLDC, SLC12A7, HES4, MBNL3, ESRRG, PRAM1, PDZRN4, NCAN, SFXN2, IL3RA, FBXL14, CPLX2, KCTD6, CENPE, LEAP2, ETV2, TEX12, MSI1, SSTR2, GNMT, NCAPG, ARHGAP11A, CDC45, VSX2, PRRG3, CDCA2, YEATS4, ARSF, DLG3, NPY2R, CATSPERG, ZNF337, C5orf34, KCNJ1, USP1, SETBP1, MAMDC4, OR51E2, ODC1, MORN3, ANP32E, HYAL1, CRHR2, JMJD7-PLA2G4B, ZNF559-ZNF177, EGF, POU6F1, FAM228A, ZC3H12C, ARX, BMPR1B, DSN1, GRTP1, FGD4, MOBP, SYNGR4, GPSM1, AUNIP, PSMC3IP, GRID2IP, HMGN5, NODAL, SYN3, RBM44, TOX3, NSMCE4A, RTP1, IGFBPL1, RNF138, DKK4, MYH7B, AGAP9, MAP2, ST8SIA2, PRKD1, CDK1, TET1, ZNF93, SYT17, HDC, PLS1, DBNDD2, ELMO1, RUMY4, BEND3, H2BW2, GLE1, ZSCAN5A, ZNF19, REM2, CNTNAP2, TIFAB, STON2, TSPOAP1, RFX3, NEUROD6, GNG8, NPY, GPC4, PLCXD1, RIDA, STAC2, NKX2-2, SLAIN1, GABRB2, PRR7, NFIB, ZIC3, SUV39H1, SYT10, KIF14, RGS20, ZNF589, KCNG1, CCSAP, HNRNPH3, IGSF6, MAP3K15, TYMS, GLYATL1, E2F2, SP9, SAPCD2, GFAP, PTCH2, ENHO, MYH3, APCDD1, KLHL32, CCDC85C, TMEM221, TMEM94, PPP1R16A, CAV3, CCDC177, WNK2, ITPKA, ZGRF1, ZNF724, H3C14, AGPAT5, GDA, CCNB1IP1, NUP62CL, CFP, CDC7, CSMD3, MYRIP, SOX3, GPD1, PHIP, AGAP4, DLGAP5, MUC1, RNF43, INSM1, DPYSL5, KIF21B, PDZD4, RRAGD, TEX15, DENND6B, GLP1R, COQ10A, CDH2, PREX2, TEKT2, SIM1, TRH, LOXHD1, PCSK1, TNNI3, FOXB1, KNL1, TTC32, SHD, SKA3, LRRC56, EPHA3, PKD2L1, IGSF21, TIMELESS, KMT5C, CCDC74A, ILDR2, OCA2, CDH8, CAMSAP3, DMC1, IQGAP3, PLIN5, TAC3, KCNA3, SLC10A4, ADM5, RALGAPA2, FPR3, CACNG1, RFC4, SEPTIN3, IFI44L, CENPM, CD247, HSD17B6, APC2, SLC24A2, FGFR3, FNDC11, EMX2, GCNT1, RBMX, CASQ1, LPAR2, ARPP21, CCDC61, PDE7A, EMID1, SPC24, RFX7, ZNF273, DLL1, ANKLE1, TRPC6, NASP, ADGRG1, KCNK12, ST18, SNX20, MAGEA2B, CARHSP1, ASB16, EFNB1, XYLT1, RORB, RSPO2, EPHA5, LFNG, SSBP2, PROM2, TMSB15A, PRDM8, NFIA, SLX1A, AURKA, HIRIP3, DNALI1, HAVCR2, TP53TG3, NHLH2, RHPN2, HAPLN2, CCDC15, RBM38, GPR6, SLC7A9, GNB1L, DNAI1, CXCR4, CFAP90, LEMD1, FADS1, TEX14, SLN, OTOA, CTSE, TAF4, SFR1, GPR45, E2F1, TMPRSS13, TP73, APOM, CDH20, CHRNA1, IVNS1ABP, B9D2, NDC80, SFMBT1, ECT2L, POTEF, PGM5, RNF39, E2F8, RBL1, TAS2R19, INTU, RAPGEF5, ABCD2, B4GALNT1, TMEM198, PGAP1, NTS, LRAT, TPH1, CRH, TEKT3, MSH6, ST6GAL2, FGFRL1, EPHB1, SMIM17, LRIG1, LRRN3, LMNB1, NOS1, SPAG5, LHX2, ESR2, MKRN3, OLIG1, BHMT, RASA4, DLX5, NELL2, NCAPH, PSG1, HASPIN, PHLDB3, MMRN1, ADARB2, PAQR4, FAM187A, PNOC, POLA2, SNCB, NOS2, FABP7, CAMK2N1, LILRA6, DIO3, SHB, TTLL2, RUMY1, TMEM131, ZNF813, LAMA3, C11orf87, CLSPN, CPNE4, CELF2, MAP3K8, ZNF90, LY6G5C, CEP78, B4GALNT3, PAXBP1, HSPA4L, KIF4A, TGFA, CD14, DERL3, RHOF, PAOX, DSCC1, BBC3, PTK6, CDH4, DCC, BRSK2, GINS1, GRM1, KIFC1, NTSR1, GAL3ST4, GPR12, DTX3, VARS2, RGS8, BRIP1, BARD1, GABRA1, SALL3, ADGRA1, SOWAHA, ID4, NPAS3, A4GNT, GRM5, RASD2, AFF2, IGSF9, SCUBE1, VPS37D, CROCC, TEX9, STON1-GTF2A1L, GOLGA8H, IGDCC3, NPAS1, TMEM123, CFAP298-TCP10L, BRICD5, RAB8B, ANKRD33B, MCTP1, TTYH1, ZNF536, EYA2, CDC25A, CDNF, PDYN, CENPF, RASSF2, SEC31B, PROX1, TSPAN5, ANO8, ADAMTS19, LRRN1, TBC1D31, KCNJ4, HDGF, COMT, SOX9, PLEKHG4B, NRARP, PXMP2, TH, SLC6A7, CHST1, CACNA1E, ZBTB8B, C1orf115, LMNTD2, PARD3B, AHRR, RCOR2, DLX2, AGBL3, FSIP1, SFI1, NAP1L1, CHL1, PCSK6, PPM1L, DCDC1, GOLGA8K, ZNF709, CACFD1, VWA5B2, IQCB1, TP53TG3D, CCHCR1, KIF24, GRM2, LRP4, NPTXR, VAV3, TLR10, GALNTL6, CX3CL1, CAMK2A, RNASEH2A, EFNB3, NEURL1B, HYDIN, CDH23, PDE9A, SLC7A3, RRM2, KLHL25, IFT81, MTTP, FOXN4, MYT1, LRRC10B, PHF21B, PTTG1, KCNJ10, DISP3, GLYCTK, NCOA6, TONSL, FGF22, SOX2, PLA2G6, MSI2, DEK, CDON, H1-2, ALPL, PLA2G4C, MYEF2, IPCEF1, GPRC5B, KLHL14, CHEK1, DHX40, GPM6A, LRRC37B, CES5A, RGR, BUB1B, KCNJ9, KCNJ11, GRIK1, POPDC2, DAB1, KIF20B, KCNN3, NOVA2, ZNF195, SLC15A2, SHROOM3, XRCC3, TERT, LHX5, RACGAP1, PTPRS, LBR, PASK, SLC6A16, CHRNA3, PAM, FER1L6, POLD2, EOMES, PLXNA1, CELSR1, EMX1, TP53I11, NEURL1, ITGA2B, NEUROG1, H1-10, PLCH2, NUDT1, HJURP, FEZF1, B3GALT5, CDCA7L, CLVS1, PDE6C, VWC2L, SRGAP3, PTCHD4, HAS3, ASGR1, AP1AR, TFAP2C, MFNG, GINS2, MAGEE2, GPR39, SLX1B, RHPN1, RECQL4, FCRL3, ANAPC15, FXYD6, NR2F1, WDR19, BMP7, DLX6, KIF23, ZNF367, FGF2, S1PR1, VEZF1, MBTD1, PSTPIP2, CTTNBP2, BRINP3, HDAC10, SH3RF1, KCNV2, PIMREG, ZNF628, ZIK1, CDH22, FBXW12, CDKN2AIP, GRM3, NOL4, VENTX, PTER, TFAP4, NTN4, C1orf21, MASP1, ACTC1, SUV39H2, PLPP5, UNC5A, MMS22L, SOX5, GRIN2B, ZNF157, PRR36, ITGB1BP2, DBF4, DTL, RNASET2, E2F7, RAD54L, SAXO6, TTK, RNF122, ELOVL2, INCENP, GRIN3A, SH3GL2, LETM2, RAB39A, SLA, SPC25, NXPH3, GLCCI1, NUSAP1, TBC1D26, NDC1, SCUBE2, VRK1, TFAP2E, MDH1B, GABRD, CD82, PTH2, SHISA6, SMTNL1, LRRC4B, TSSK3, ECEL1, YBX2, ECT2, CEP128, WEE1, NCCRP1, TACC3, RASGRF1, TSLIG3B, MORN1, HES6, NEIL1, TKTL1, NRM, CACNA1S, GLI2, ZNF695, TRDMT1, SLF1, CHCHD2, LVRN, ITGB8, LRRN2, CITED1, MPPED1, FDXR, CCNB2, CORT, ORC1, ZNF92, ATG4C, CNIH2, ALYREF, CABCOCO1, EFHD2, STAC3, PLIN4, BCL2, GAL3ST3, KLHL35, ASF1B, IL4I1, GREM2, NHLH1, SYCE2, CENPV, ZNF80, CDK5R1, CDC20, ITGA2, CDC25B, DCST1, BHLHE22, GNG4, C14orf93, REM1, OLFM3, IL33, RADIL, DLL3, PIPOX, NLGN1, IRF4, GCK, QKI, NOVA1, KLF15, DNASE2, CHD7, CFAP91, RCC1, WNT8B, TCF4, NPIPB6, RRM1, SACK1D, CDH9, CACNG4, CENPN, C22orf42, TSTD2, TRIM59, NEIL3, MTSS1, SERINC2, ATAD5, CFAP46, CNFN, CBS, CLTRN, VEPH1, PCDH11Y, BCL2L14, CHST10, CELSR2, KLHDC8A, UCP3, POU3F2, NEUROG3, STRBP, OTP, AIM2, IFNLR1, C19orf81, KCNJ5, SOX21, CYP26B1, EPHB2, PNMT, SLC6A1, HIP1R, KLHDC9, NEMP1, LAG3, MYOM2, CEP55, GPSM2, POTEI, NEUROG2, ERCC6L, DUS3L, CLU, C1orf159, LRP2, FXYD6-FXYD2, OSBPL3, GMNN, PTMS, FGF14, NMU, RNF112, NCAPD2, DDB2, CDC25C, ZIC5, NPIPB2, KIF22, STARD6, SALL4, ATAT1, TOP2B, DDN, SLC18A1, PAK1, KAT6B, CCNJ, MAZ, GABRG3, ZMAT1, TMC2, NPTX2, VANGL2, CBLN4, PHLPP1, HMGB2, RIPOR2, DNAAF11, TCF3, SFRP2, KNTC1, SLC4A11, CYP39A1, ST8SIA4, SYNGAP1, DLG2, RELN, ADAMTS18, OR2H2, BRCA1, GAD1, DKKL1, CLCN2, CYP27B1, H2AX, ODAD3, FANCG, MTM1, NETO2, DNAJB13, SIX3, RTL5, DRD3, DMRTA2, BLM, GPT2, PRRT1, EXD3, MKI67, ZNF738, MYH7, GRID1, ZBTB18, BAZ1A, MYO5B, B3GAT1, CRB2, CABP7, CDCA3, BCL2L2-PABPN1, SLC1A2, TSHZ1, GSX2, B3GALT4, MAPK15, FAM86B2, PLAGL1, MAP3K21, NEUROD2, JUND, DUSP10, PSTPIP1, MAS1, SLC6A8, XRCC2, AGER, TBX10, ARMH1, TMEM132C, MND1, KIF17, ANGPTL1, ESCO2, ZDHHC19, TRAIP, CST7, RMI1, FYB2, TDRD12, WDR54, CALHM4, WNT3A, RASA4B, STXBP5L, CNGB1, POLE, MYO16, BACH2, DGKB, CD101, ZNF385B, CA8, RAPGEF2, FZD3, GINS4, MEIS1, ZNF296, TP53TG3B, FBLN7, ZBTB12, BPIFC, ZNF462, MCM4, POLD3, DIRAS3, BTBD17, FHAD1, WDR90, PPM1D, GABPB2, ZNF253, C18orf54, KIAA1549L, CRB1, RAB26, CDC42EP4, PLK4, TNFRSF13C, PDE1A, UNG, MYO1H, TROAP, IMPA2, CTRL, FIMP1, ADRA2A, ADCY2, EFNB2, ABCC4, TIPE1, KCNA4, GPR88, TSPO2, FLT4, DMRTA1, TBL1Y, TNFRSF25, DBP, ACADL, IFITM5, TOP2A, GOLGA6L9, GPR19, POLA1, DNAH2, HAUS8, NSMF, SNX22, LCORL, EFCAB12, STOX1, ACP4, OTX1, DOT1L, DYNC2I2, ELMOD1, STEAP2, MYO3A, TSPAN33, MFSD2A, BCL11B, TUBB2B, PTCH1, MLC1, FGD3, CNGA3, SIRPB1, MAMLD1, MYT1L, TMEM151B, RAVER1, BRME1, ZNF460, ARL6IP6, KIAA1958, ZWINT, PLK1, EFR3B, FAM181A, FANCB, AGO1, DNMT3B, CDKN3, DPF1, PAX6, PLSCR5, NDP, CEP131, TICRR, FANCI, GABRA4, CCDC74B, WDR17, GRIA3, AVPR1B, PRKCG, ZNF587B, MCM5, XKRX, CTSV, IQCK, FAM111B, CSRP2, GABRB1, MYCL, TNNI3K, ACKR3, EFCAB5, VWCE, AASS, NSD2, FSTL5, ARHGEF39, CKS2, INPP5D, GRM7, SEZ6, TMPO, TIFA, GSTA4, C21orf58, RMI2, PRODH, C7orf33, TGIF2, SLC37A4, DDIAS, TLE6, PACSIN1, BORA, NKX6-3, SLC23A1, GADD45G, NRCAM, KCNE2, RHCG, HELLS, HAP1, TPX2, SP8, CDCA5, GLYATL2, TBR1, BRAT1, LIN9, CDT1, HMGN2, FZD9, ACMSD, SLC9C2, CDO1, SNCAIP, TTPA

Column: 41419_2025_7472_MOESM1_ESM.xlsx-Downregulated_genes-Unnamed_1
Genes (1591): LMNTD2, CAPS2, PRKD1, GOLGA6L10, TEKT2, CABP7, RIPOR2, NDC80, RAVER1, VSX1, MYCN, GALNTL6, CALHM4, FCRL3, HMGB2, SEMA6A, PRR11, KCNN3, IGFBPL1, DYNLT2B, EPHB1, ZNF559-ZNF177, SLC24A2, MUC20, CENPM, HES1, DEPDC1, SPA17, ASB16, RGR, STEAP2, CHD7, CDC45, DISP3, TLE6, DCT, RCC1, ZNF460, CDH4, RTL5, IGSF9, CLCN2, GPSM1, CPNE6, HAS3, CCDC116, DNA2, MND1, DLX1, CENPH, ZNF443, DMRTA2, DGKG, TOP2B, KCNN1, ZFHX2, LIMCH1, PREX2, ECT2L, CAVIN4, ZNF519, MAD2L1, WRAP53, GSX2, ADCY2, PIPOX, SCRT1, ERCC6L, KCNA3, C12orf57, ENTPD2, EMX2, DNAH2, LBR, CCHCR1, MFNG, GRIK4, TUBB8, RBM44, BRIP1, AUTS2, DERL3, SOX9, ZIK1, C1QL3, RASGRF1, GPSM2, POU3F3, NEK2, SDR16C5, BRCA2, EAF2, KIF4A, MAS1, CSPG5, GRIN2A, AMER2, DCDC1, MYH3, ZNF19, RBM20, NRARP, POTEE, MYO5B, SIRPB1, SACK1D, SIGLEC10, ZNF462, CHTF18, AIM2, DNAAF11, C11orf87, LILRA6, DIRAS3, ZNF534, CDC25A, CDCA2, RASD1, CHST10, TGIF2, VRK1, COMT, PAXBP1, MAPK11, STON2, GTSE1, NOVA2, ZC3H12C, TBC1D1, SHROOM3, DCST1, SLC6A16, POLA1, MYEF2, PTK6, PACSIN1, VSNL1, CITED1, COXFA4L2, ANKRD20A1, CDK1, KLHL23, CEP128, TSPAN5, CACNG1, SLC18B1, GPR19, THEMIS2, ODAPH, TRDMT1, TAS2R19, SLC12A7, LY6G5B, ST18, PRTG, CDH2, RGS8, B3GALT4, GPR6, DENND6B, GRM1, NOVA1, KIF23, CCDC13, TENM4, IRF4, ZNF813, KIF20B, MLC1, PPM1L, KLHL14, LRRC56, PXMP2, NPTXR, DDR1, REM2, GINS4, ADARB2, DAB1, FXYD6-FXYD2, PAM, TP73, EFCAB5, OCA2, PAQR4, DKK4, CATSPERG, EPB41, AKAP3, GDA, B3GAT1, INKA2, PHYHIP, PHEX, ITGA2, RASSF7, WNT7A, ST8SIA2, ILDR2, TEX9, HJURP, WDR90, CYP26B1, UCP2, E2F8, LRP4, SYT10, CRB1, CYRIA, AGAP4, KCND2, CCSAP, HMGN2, POLE2, ENKUR, TOX2, OMG, KCNQ3, BARD1, RPSA2, IQCB1, LEAP2, RASD2, IGSF21, FXYD2, KCNK12, CDCA7L, IQCE, DLX2, PSMC3IP, PLCH1, OR10Q1, ALMS1, SUV39H2, PHIP, RDM1, NEUROG2, FGF22, BRCA1, NDC1, TOB1, GRM3, INSM2, LVRN, ZNF385B, LRTM2, MAGEA2B, TPH1, RSKR, CELSR2, GLCCI1, TRAIP, ARHGAP11B, TPX2, TACC3, SNCB, IGFLR1, HMMR, EFR3B, PKD2L1, CCNB2, RADIL, SLC10A4, ASGR1, SLA, MAGEE2, SOX15, QKI, TAF4, GNB1L, FUZ, PLEKHG4B, HDGF, SLAIN1, CTSV, SALL1, KCNJ5, PPP1R1B, FAM86B2, ANKRD45, FADS1, ZBTB16, DMRTC1B, ALPL, NOL4, MCUB, OR51E2, RACGAP1, ASCL1, NPIPB6, POU2F2, CKAP2L, AVPR1B, SKA1, RUMY3, TSLIG3B, MYOM2, MASP1, CDON, FANCB, FCHO1, DHX40, SYNGR4, KNTC1, DENND1A, SETBP1, MYO1H, BEND3, GPR50, TH, PHKG1, MAMDC4, IGSF6, GPR88, ZNF138, KNL1, RPA3, C5orf34, BHLHE22, SST, CDNF, PTPRZ1, PRKCG, ITGB3BP, SLC37A4, POLE, ETV2, ZNF589, HES5, DLL3, REM1, NR4A3, GRTP1, OSBPL3, KCNA4, DDN, TIFA, PLXNB1, CAMK2A, BRICD5, HAP1, PAGR1, RIBC1, GRIN2C, EIF4E1B, C1QTNF12, PIF1, RAB26, NSD2, RRM1, ADGRV1, SOX11, ZBTB8B, GLDC, MAZ, TCF4, TGFA, ANKRD30B, RBBP8, SOX21, GAS1, VARS2, CKS2, USP44, RNF43, RAPGEF5, TRPC6, RFX7, LAG3, TIPE1, SH3RF1, FOXO6, GFY, GOLGA6L9, TMEM158, GRIN2B, NCAPD2, ANP32E, ERBB4, CELF4, CDH8, POLD2, JUND, FHAD1, IFT140, IL3RA, RMI2, PROM2, CLVS1, EPHA3, ELMO1, HIRIP3, TP53TG3C, SHISA6, MSI1, CSMD3, MPPED1, SLC23A1, GRIN2D, IER5, CFP, PRR14, PLCXD1, TKTL1, SEZ6, TEX15, PIK3C2B, FGD4, NEDD4L, RASSF2, FAM111B, SLC15A2, GPR179, SLC12A5, CDKN2AIP, RHPN2, SYNGAP1, LRP2, ARK2C, CABS1, CBS, CELSR1, MMEL1, KIFC1, TSSK3, TRIM48, GLYATL2, NR2E1, PLA2G6, ACTC1, OR2H2, WEE1, PHLPP1, PLPP5, NEUROD1, NTRK3, MYBL2, ADAMTS19, KCNJ1, PRR7, STXBP6, SFR1, PSG1, PLPPR4, KCNJ9, WDR19, ACADL, ZNRF3, RFX4, HSPA4L, RHPN1, NAIP, KIF14, NPAS1, LAMA3, C19orf81, USP43, BUB1, NCAPH, ADM5, MBNL3, BMP7, MCM5, RGS20, EXO1, PTCH2, TMPRSS5, BTG3, BAIAP3, NMU, KCNE2, PHF21B, CCNB1, CENPS-CORT, CARHSP1, ETNPPL, TEX12, TBR1, TMSB15A, CCNA2, CCDC177, RNASET2, FBXW12, SYT17, KCNAB3, TTK, ZNF724, NTSR1, BCL2, GOLGA8H, CSRP2, CDK5R1, NEUROD6, SLX1A, CDCA3, TSPO2, CES5A, DNMT3B, WDR17, MSH6, WSB1, POU6F1, ZNF628, SAPCD2, EPHA5, DRD3, NRGN, OTX1, DOT1L, UNC5CL, RNF39, ARHGEF39, LRRC3B, VAV3, SNX20, CRYBG2, SMIM17, NUP210, MXD3, FGF2, CDH24, ZNF90, SHB, PCLAF, RUMY1, MCM6, OPTC, ATG4C, PSTPIP2, TFAP2C, CENPN, RFC4, PKMYT1, ZNF121, INCENP, CYP27B1, FBXO5, CHST5, NTN4, ODAD3, PSRC1, MSI2, KIF22, MDH1B, PRDM8, PLAGL1, PLXNA2, CRB2, PKN3, MTSS1, AFDN, FBF1, FANCD2, HFM1, H2AX, PRRT1, BAZ1A, SEMA5B, E2F2, ENHO, TRIM59, ENKD1, PCDH11Y, MAP2, NUDT1, SRSF10, SOX2, SLC6A1, ZIC3, RAB39A, OLFM3, PDE9A, HR, DEPDC1B, TMEM221, PAOX, GABRB1, CDH20, HMGN3, KCNF1, TOX3, SIAH3, PLK4, VXN, GLYCTK, LETM2, PCSK4, FAM107A, CD82, POLD1, VEZF1, ZNF248, ADGRB2, HYAL1, VANGL2, AUNIP, SCRIB, NPAS2, TTC32, WDR62, PTPRT, GOLGA6L2, HOPX, TTLL2, NKX6-3, EGF, ALDH1L1, DLX6, TAC3, APOM, KCNIP3, RND1, YPEL4, CCDC88C, RSPO1, LHX2, CBX2, SEC31B, RHOXF1, FAM229A, CRHBP, PCDHGB1, AGER, GRM5, FAM131A, PCP4L1, GSTA4, STOX1, KIF17, LRRC4B, SEMA4A, CHCHD2, CCNB1IP1, HAVCR2, NEIL3, CTTNBP2, RAB8B, PSTPIP1, ZBTB18, TEX14, DPP6, LRCH2, CCDC144A, COQ10A, BBC3, SNRPA, ZWINT, GPC4, HIP1R, RASA4, PIERCE1, RFX2, BRAT1, KLHL25, FDXR, TSHR, TNNI3, DLG3, ZNF587B, KIF2C, B3GALT5, BRSK2, CHRM1, NEXMIF, PTGS1, CDCA7, CBLN4, NCCRP1, DLX5, PLS1, GAL3ST3, HES4, USP2, ANKRD18B, DPYSL5, BACH2, TEKT3, SH3GL2, CCDC61, KLHDC8A, POPDC2, SALL3, XKRX, PPP1R16A, TMEM123, RHNO1, TBC1D31, NPEPL1, CDC25B, FZD9, DPF1, SLC1A3, C6orf141, CILP2, RNF182, FGFR3, SSBP2, CFAP92, MKRN3, DUOX1, TMEM94, FLT4, CYP39A1, STAC2, LMNB1, MCHR1, RBM38, GDPD2, PTER, PDE7A, CKB, FSIP1, CA8, CD247, KCNV2, STAC3, RSPO2, FAM110A, CDH9, H2AB1, ROBO2, SLC18A1, CHST1, KIAA1549L, RECQL4, GJD2, CENPE, LRR1, CCDC191, KIAA1958, E2F7, IL33, LRRC37B, ANGPTL1, ST6GAL2, MYCL, FNDC9, CENPV, CLVS2, CA12, ZNF117, IFI44L, TONSL, WNT7B, DCC, TOP2A, KCNV1, CHAF1A, PBX4, ECT2, EXD3, SPNS3, LRRC4, SLC6A8, SP9, HS6ST2, OLIG2, FAM187A, NTS, ZNF709, ARHGAP11A, B4GALNT3, AGAP9, GAD2, FAM228A, DSCC1, OIP5, IMPA2, DTX3, SKP2, PARD3B, TFDP2, CNIH2, KIF21B, NEURL1B, GPD1, DMC1, NBEA, CCNE2, CYP2D6, GRID2IP, ARX, SLC7A9, AGBL3, POLA2, ANKRD33B, ID4, C1orf21, NUAK2, MORN1, FAT3, IFT81, ESRRG, GPR12, BTBD17, YBX2, ITGB8, HNRNPH3, HPCA, FAM53B, ACKR3, HPCAL4, SYCE2, SAXO6, ADGRF3, TP53TG3D, TMEM151B, SLC7A3, HAUS6, RTKN2, ASRGL1, H2BC17, FSTL4, NKX2-2, ARL4D, SOWAHA, TSPOAP1, SKA3, NHLH2, CRHR2, NUP62CL, NEUROD4, SMC4, FNDC11, DNAJB13, CPLX2, LLGL1, PRIM1, BMPR1B, PRR5-ARHGAP8, GABRG1, KLHL35, PLXNA1, DKKL1, WNK2, ST8SIA4, GRIN3A, PGAP1, HNRNPD, AGAP2, JMJD7-PLA2G4B, SMTNL1, CDH12, ABCC4, ABAT, TSPAN19, TOX, SIM1, NFIA, FEZF1, RNF122, ASF1B, HDAC10, INSM1, GPT2, GIGYF1, CDC20, NUSAP1, ARHGAP33, CEP78, PCDHGA7, RFX3, GAD1, POTEF, HASPIN, MCM10, GLE1, INPP5D, ZNF93, CHRNA5, PCSK1, GABRA5, NSMCE4A, SFI1, POLD3, RALGAPA2, NHSL1, CCDC57, CNTNAP2, NPTX2, CDC7, EFS, NELL2, KCNK2, TRABD2A, DDB2, SMIM3, KCNJ11, GLUL, ZNF232, FIMP1, HMGB3, ZMAT1, TMEM132C, SH2D5, TSHZ1, CDO1, EFNB1, HCN4, PCSK6, UNC5A, KHDRBS2, FZD3, IPCEF1, ANP32A, B3GAT2, RBL1, DBP, ATAD5, POU3F2, NLGN1, VIPR2, CDH23, CRH, CAMK2N1, TNFRSF13C, PHLDB3, GPR45, ORC1, HDAC9, VWC2L, PBK, RTP1, MFSD2A, ZNF296, RNF17, ELOVL2, DMRTC1, AGPAT5, CTSE, ODC1, HMGN5, DYNC2I2, MTTP, PTCHD4, RTN4R, NXPH3, MID1, ANKLE1, RIDA, NEUROG1, HSD17B6, KCNA5, FOXB1, INTU, NUF2, RASA4B, CNKSR1, H1-10, EPHB2, CLU, BHMT, PTPRS, ZNF20, PDE1A, AASS, DNAI1, APC2, MUC1, ITPKA, FRMPD2, HAUS5, CENPF, NCAN, NRCAM, RRM2, ALYREF, LCORL, CHRNA3, B9D2, ARC, GPR21, IFITM5, POU3F1, UCP3, TMPRSS13, OTOA, ATG16L2, PDZRN4, CD14, EMX1, PRAM1, POTEJ, DHFR, EFHD1, PTTG1, GNG13, PLK1, WWC1, KLF15, HAPLN2, TLR10, RGMA, CORT, STRBP, TIGD3, H2BW2, PTCH1, FANCI, FUT9, LFNG, SAMD3, NINL, SCLY, SYNE2, CLTRN, FGF14, SLC9A4, TBL1Y, HAUS1, PILRA, SFMBT1, EMID1, HROB, RBMX, CDHR2, SH2D4B, PROCA1, SCUBE2, CACNA1S, RORB, PAX6, LOXHD1, OPCML, PTGER3, XRCC2, TMEM196, GPM6A, NPPA, RAD54L, TNFRSF25, CROCC, ZNF100, GCK, TCAP, GABRA4, GFAP, SLC1A2, TRH, PLA2G4C, RHOF, ARL9, C2orf81, ZNF219, SLC4A8, MOBP, TP53I11, DSCAML1, ATAT1, GNG8, GSG1L, EOMES, ASPM, FGFRL1, DNALI1, CCNI2, NR2F1, MKI67, SLN, EFCAB12, GRIA2, TSPAN33, PLEKHA7, GNG4, AMBN, PODXL, SLC4A11, DCLK3, TYMS, GLI2, PNOC, TUBB3, CFAP54, SKIDA1, MORN3, SLC25A41, CCDC138, SPSB4, RNASEH2A, HES6, FSTL5, CCDC163, KIF11, CCDC15, ADGRB3, NDP, CDKN2C, EFNB2, ANO8, CHRDL1, CENPU, TXNRD2, SPC24, CACNG4, TMEM108, CHST7, NEUROD2, MAMLD1, PRRG3, NRM, CELF3, ACBD7, DEK, BORA, ULK4, GLB1L2, TTYH1, CHL1, VSX2, HMSD, LRRN3, KCNK1, ECEL1, NRXN3, GCNT1, MCM7, DNASE2, NEIL1, SYT14, MAP3K21, DUSP10, RNF112, HAUS8, MYH7, RMI1, USP1, DRD4, SNX22, MIS18BP1, SERINC2, ZDHHC19, ASPNAT, ZNF157, PROM1, NPY, ACTN2, GABRA1, ADAMTS18, INHBB, UNC5D, GREM2, EVA1C, MAGI2, DSCAM, LRRN2, SKA2, TBX10, LRRC7, RUMY2, EME1, MYO3A, TET1, TLR1, SOX3, LRRC75A, DENND11, IQGAP3, RFC5, GSX1, CDCA8, TMC2, AP1AR, ORC6, UMAD1, RASGRP1, ZNF80, C1orf115, GABPB2, CTRL, MYT1L, CENPI, TROAP, OLIG1, NOG, PCNA, PLCH2, TEX101, NR1I2, DLL1, KIF24, C7orf33, EZH2, KIF15, DIO3, ADRA1A, HELLS, SSTR2, YPEL1, MAP3K8, SPATA33, KMT5C, CADPS, IGDCC3, NPFFR1, PPIE, H3C15, SNCAIP, RHBDL3, GADL1, PRODH, ESCO2, SLC37A2, ZNF8, LMTK3, ARL6IP6, GCNT2, SRGAP3, FEZF2, PDE6C, EPCIP, AKR7A3, SHANK2, COL4A6, CDC42EP4, STON1-GTF2A1L, FPR3, C14orf93, GRIA3, B4GALNT1, TICRR, KCTD6, GABRG3, SIX3, ADRA2A, GALNT8, ACP4, KCNC2, MYO5C, ADGRG1, SCUBE1, YEATS4, NSMF, ANKRD13B, MYO16, FAM181A, TDRD12, CABCOCO1, GLP1R, ERV3-1, CLSPN, NOS2, SOX5, PDZD4, TRIM45, BCL2L14, TUBB2B, WNT3A, SP8, NOS1, TTPA, CPSF4, TP53TG3, LCN9, GPR39, ARMH1, SLC9C2, FOXG1, CT45A3, DTL, CAMSAP3, CDHR1, ELMOD1, CD101, IDUA, MAGEA2, WDR54, VWCE, GBX1, MBTD1, DLG2, SUV39H1, FBXL14, FGD3, DPY19L2, PLIN5, SLF1, GLI3, GPM6B, C6orf118, LY6G6C, PNMA6A, H3C14, SALL2, TSTD2, PLIN4, C21orf58, ITGA2B, NHLH1, MYT1, PIMREG, AURKB, SOX4, MCM2, CPNE4, CELF2, LRIG1, DNAH6, E2F1, FOXM1, MCM8, PNMA5, MCM4, RELN, RADX, BCL11A, WSCD1, MYRIP, KAT6B, RAPGEF2, SFXN2, PPM1D, XRCC3, DBNDD2, WNT8B, KIF19, CCDC74B, STOX2, PTH2, ZNF195, ICAM5, EFHD2, LRRIQ1, MAPK15, SPC25, GDF9, CNGB1, TEDC1, EHMT2, SLX1B, CFAP91, ZIC5, ABCD2, GRIK1, RRAGD, SPATA13, POU3F4, CCNJ, H2AZ1, ASCL5, MUTYH, ZNF253, UNG, MTM1, CPNE5, IQCK, RALGPS1, FBL, CDT1, RNF138, TCP10L, MAB21L1, S1PR1, TFAP2E, TMPO, POTEI, CHRNA1, KIF18A, CHAF1B, SPMIP2, NFIB, LRRN1, LRRC45, AURKA, SSRP1, TFAP4, CCDC150, CEP55, GNMT, CX3CL1, PLSCR5, TMEM131, FOXN4, CASQ1, CCDC85C, MEIS1, PNMT, GINS2, PABIR3, GPRC5B, CHEK1, C18orf54, A4GNT, DMRT3, WDR49, ITGB1BP2, ARPP21, GPR63, PSIP1, CCDC74A, SOX1, FXYD6, NUP93, GMNN, NETO2, TNNI3K, MAP3K15, LRRC10B, CENPA, HMGA1, CNFN, KCNG1, SLC6A7, PDYN, ZFPM2, EYA2, BRME1, LIG1, MCTP1, NPAS3, AHRR, CNGA3, SGO2, ANAPC15, FANCG, BCL2L2-PABPN1, CST7, UNCX, NASP, TBC1D26, GLYATL1, FYB2, LRAT, ZNF367, AGO1, H1-2, INSYN2B, VSTM2A, HELT, KCNJ10, DNAAF3, RHEX, LHX5, CAV3, CACFD1, DLGAP5, NOTCH1, GABRD, SAP30, ELP4, ZNF730, CFAP46, BCL11B, CFAP276, LY6G5C, TCF3, CELF6, AGBL1, NEUROG3, GRM2, NXPH2, CDKN3, FBLN7, CAMKV, BPIFC, ZNF695, SINHCAF, ACMSD, PLAGL2, DMRTA1, TERT, SHD, DBF4, TIMELESS, BIRC5, PLCL2, GRM7, DTX1, FABP7, MTFR2, GABRB2, TMEM198, FOLH1, LMO3, GINS1, MEGF11, IFNLR1, LEMD1, BUB1B, KCNJ4, FEN1, ZBTB12, VWA5B2, KLHL32, CHRNB4, GRID1, KRT75, MCM3, KLHDC9, DRAXIN, ABRACL, MYH7B, STARD6, SGO1, FER1L6, CELSR3, CDC25C, NODAL, NDST3, LIN9, RIIAD1, NEMP1, GADD45G, ADGRA1, C1orf159, VEPH1, FAT4, DSN1, OTP, TMEM213, SYN3, HYDIN, BARHL2, APCDD1, RUMY4, VENTX, PAK1, ZGRF1, CDH22, CFAP90, RAD51AP1, NAP1L1, RCOR2, DUS3L, C22orf42, IL4I1, USP49, SPAG5, PTMS, VCAM1, CBARP, PASK, ESPL1, ZNF337, PROX1, POLQ, TP53TG3B, CDCA5, ZSCAN16, TRIM49B, ZSCAN5A, RHCG, DGKB, SALL4, PCDHB16, LHX1, HDC, STXBP5L, GOLGA8K, FILIP1, ZNF273, THSD1, NCOA6, DRC10, ACVR2B, SLC32A1, PIDD1, MMS22L, FOXP2, CXCR4, MUC4, ESR2, RDH16, DDIAS, MMRN1, KIF18B, MYB, NEURL1, BLM, UBE2C, XYLT1, AFF2, SFRP2, ZNF680, VPS37D, BRINP3, PGM5, PAK6, UBXN11, LPAR2, ZNF536, GAL3ST4, IVNS1ABP, ZNF92, CACNA1E, NCAPG, TIFAB, ARSF, NCKAP5, NPY2R, EFNB3, ZNF738

Column: 41419_2025_7472_MOESM4_ESM.xlsx-Sheet1-Table_S4_Differentially_expressed_genes_related_to_apoptotic_mitochondrial_changes_related_to_Figure_4D; 41419_2025_7472_MOESM4_ESM.xlsx-Sheet1-Unnamed_1
Genes (17): NOL3, PYCARD, IFI6, CASP8, BMF, TMEM102, THEM4, TNFSF10, BCL2, IFIT2, FZD9, MOAP1, BBC3, MPV17L, ERBB4, BIK, CLU
